Paper: PMC4062055
Source: Rummagene, which extracts columns of genes from supplementary tables. Genes are given as human symbols even where the study used another organism, and not in the table's order.

Column: gm536-S4.xlsx-3B_-_Hyper_Prom_CGI_Exon-Gene
Caption: in human hypomethylated and hypermethylated s-DMRs, respectively (blue dots in Figure 6A,B; Additional file **4**)  Additional file 4: Table S3Transcription Factor Affinity Prediction (TRAP) motif results across species  Click here for file
Genes (14): ABCG4, ADIRF, CYGB, EHD3, GIT1, GRAMD2A, MLX, NPFFR2, PANX2, RARA, RUSC2, SEC31B, TNFAIP2, VAMP5
